Paper: PMC9869846
Gene lists read by software from the paper's tables and supplementary files (Rummagene). Names were converted to human gene symbols, whatever the organism studied; row order is not kept.

Column: 41396_2023_1368_MOESM11_ESM.xlsx-Sheet1-Ensembl_gene_ID
Caption: Table S10
Genes (391): ZNF43 LIN7A ZNF600 PRR15 FGB KIFC3 NECAB3 CNNM1 FAAP100 CCDC183 PITPNM1 EGFL7 CRB3 PCED1B HES4 PGAP6 ZNF44 PITPNA KRT18 TSEN54 ZEB2 MYO5B TCTN3 PRKAG2 NHERF1 EMC2 PXK HDHD3 FBXL13 EIF2S3 DNAJB2 XRCC4 AGPAT2 SNX9 B4GALNT4 ZNF649 VPS4A AKR1C4 CD7 ZNF778 GLB1L3 ZNF92 EIF3J TMEM184A B4GALNT2 TM4SF4 GOLGA6L4 ABCC11 ALX1 TMEM177 MARVELD3 GLDC ASPNAT AGBL5 AK9 HSD17B2 SETMAR ARGLU1 HNF1A HEXD TTC21A SSR1 TRPT1 TMEM8B FAM120AOS NPC1L1 ZSCAN32 DDC CCDC51 CIB1 ABCC3 SMIM29 GRHPR ZNF671 HBQ1 ZNF490 PCP2 NTS NR1H4 SPATA20 FRAT2 CIMAP1D ZNF155 ZNF253 SPNS2 ZNF320 AMN TMEM140 LOC102724560 ALDH1A1 TTC39A SLC35B2 SDR42E1 EEPD1 RNF32 FXYD3 ABCA7 ONECUT1 MAGEF1 RGL4 TRNP1 ZNF227 CHST13 CDK3 HSD11B2 AKR1C2 APOBEC3B SARDH SLC25A35 INSIG2 MUC12 COA1 SEPTIN14 PBX1 ELL3 ITGA3 CYB561A3 DIPK1B ZNF30 ZNF530 KIF12 ZNF430 CASZ1 CA2 CYP2C9 EMX1 HMGN3 SGK2 KRABD1 MTAP CNTNAP3 CIDEC ZNF440 GPATCH3 ZNF559 EPOR MOGAT3 PAK4 COTL1 RANGAP1 CTNND2 CTSL TAT HABP2 THNSL2 CISD1 SPG7 EFNA4 USH1C FCF1 CEL DNAJC3 LLGL2 FAM24B ZNF813 ZSCAN5A GPRIN1 TMEM54 LRRN3 PLLP CYP2B6 TMT1B RFT1 ZNF845 PRR36 RAD51C MATCAP1 TM6SF2 MFNG SSTR5 TM7SF2 NAT8 ENOSF1 ARHGEF28 COMMD6 ZNF444 LSM5 CAMK2N2 KHDC1 ZNF222 ZNF101 PTER RPS4Y1 CFI NPY4R ZKSCAN3 FOXA1 CHKA ZNF343 TLL1 SULT1E1 ZNF680 ZACN DEMA1 STYXL1 RAB12 SPATA2L CFAP65 CABIN1 CIZ1 ZNF28 BTN3A3 C9orf72 CAMK2N1 ZNF506 BEX2 TMEM81 ZNF581 ZNF441 ZNF225 ABHD14A-ACY1 GDPD3 ATP6V0E2 ZNF543 ZNF555 INPP5J SEC24D ZNF446 YJEFN3 FAM229B PCDHGA7 DENR LMNTD2 SLC16A3 SNCA SPATS2L MYO15B UBXN11 ABCA3 ZNF141 GPRC5C ARHGEF16 BEX3 ZNF77 BHMT2 TRIB2 TSSK2 IGLL1 UBE2V1 UGT2B7 STX10 ZNF799 SPATA33 MPDU1 SLC47A1 GOLGA8B PNMA1 LYPLA2 FAM156A SMARCA4 CLTRN RGS14 TP53TG5 ZNF607 CHGB CRYM ZNF561 C2orf72 ZNF557 GON4L NBEAL2 ORMDL1 GPR160 OXA1L GCHFR LSM10 BAIAP2L2 ZNF284 DOK4 LRRC61 ZNF761 CLCN2 SLC25A45 WASF1 GLYATL1 H3Y2 ERMAP CCT6B SERPINF2 ENO3 SMIM1 SPTAN1 ZNF589 FHOD3 EPCAM RNF40 TMEM14B BTBD16 PDZK1 C12orf75 PCBD1 FN3KRP CMTM1 DPYSL5 CCDC74B PTGES2 NBPF14 ZNF224 ICAM2 NARF ZNF195 RGN ANKRD36 SFN ZNF573 PGCKA1 ARLN FBXL12 RADX MB21D2 TMEM101 GRB7 TMSB4Y ZNF564 LTBP1 SCRN2 LYZ FADS6 PRKAR1B GAL3ST1 CARD10 GADD45B PLCD3 ABCC2 CEBPZ SYNGR2 PCDHB14 ZMYND15 SVIP MAK16 ZNF627 SLC20A2 TMED7-TICAM2 ZNF547 WSCD1 XRCC5 ALDH1B1 SLC35D2 AGMAT SLC25A23 BORCS6 RPAIN LRRC37B C11orf52 HPN CARD8 ZNF532 MISP DMTN NPC2 ARL16 ZNF695 MMP15 PHYKPL FMNL3 RNASE1 FOXP1 CCDC159 PKP3 ZNF823 MRPS23 C17orf67 TMEM205 SMARCA1 CD101 TSPAN10 LAT CYP4F12 ZNF732 AKR7A3 FN3K APOBEC3G BCL2L1 TMEM86B ZNF83 GPR37 CLN6 BTNL8 RTKN ZNF846 CAPS FLYWCH2 CATSPERE HSBP1L1 NGRN CAMSAP3 ZW10 MRFAP1L1 PPL GPRIN2 HSP90B1

Column: 41396_2023_1368_MOESM11_ESM.xlsx-Sheet1-Symbol
Caption: Table S10
Genes (411): CRB3 DUSP8 CISD1 SPATA2L KRT18 ZNF490 IGLL1 TTYH1 GMPR2 NAT8 ZNF225 ZNF28 TMSB4Y SNCA MYO5B MAGEF1 EPCAM TMEM184A BTN3A3 SMIM29 ZNF44 ZNF506 TM6SF2 RAD51C PCP2 AMN CAPS DOK4 SEPTIN14 PLLP MATCAP1 LMNTD2 MARVELD3 SSR1 ZNF77 ALDH1A1 PRR36 SERPINF2 BORCS6 HABP2 OXA1L RPAIN SLC20A2 RFT1 CD101 RGN LYPLA2 UBE2V1 AKR1C4 AKR1C2 PITPNM1 CIZ1 PGCKA1 FBXL13 TMEM8B ABCA3 ASPNAT RNF32 ZNF92 BTBD16 MISP C9orf72 ZNF284 FOXP1 SGK2 CARD8 ZNF557 SETMAR NR1H4 PTGES2 EIF2S3 NBPF14 ZNF195 ZNF761 VPS4A TMT1B NGRN MFNG NTS CDK3 SLC35D2 FHOD3 CAMK2N2 TMEM140 CASZ1 GPR37 CD7 ABHD14A-ACY1 EMX1 ZMYND15 ZNF343 TAT PKP3 LAT RGL4 RTKN HBQ1 ZNF320 SSTR5 TRNP1 CCT6B TMEM101 ABCC11 GPR160 ABCC2 ATP6V0E2 EEPD1 NAPRT SLC2A11 PCBD1 BEX3 HSD17B2 ITGA3 BEX2 MPDU1 APOBEC3B ZNF561 MOGAT3 ZNF441 ERMAP ENO3 ENOSF1 TRPT1 RNASE1 EFNA4 USH1C ZNF224 CLDN23 SULT1E1 TMED7-TICAM2 XRCC4 TBC1D3G CFI ZSCAN5A PBX1 KRABD1 BTNL8 SVIP SARDH ZNF846 XRCC5 ZW10 KHDC1 CIMAP1D PAK4 H3Y2 NRL TMEM14B GADD45B NECAB3 MB21D2 TLL1 ZNF695 PRKAR1B CCDC74B EPOR BAIAP2L2 MRPS23 GDPD3 ZNF799 KIF12 NPY4R GOLGA8B NARF CHKA WASF1 C11orf52 TRIB2 GPATCH3 CEL SNX9 LLGL2 NPC2 ZNF780A FAM156A LRRC37B FBXL12 CTSL DNAJC3 DENR HEXD FGB PGAP6 RANGAP1 CCDC51 NHERF1 SPG7 CTNND2 TMEM177 FADS6 PHYKPL MTAP GLYATL1 SMARCA4 MMP15 DPYSL5 GLDC CYB561A3 ELL3 SPATS2L TMEM54 PCDHB14 SLC47A1 MYO15B SCRN2 C12orf75 CYP2B6 C17orf67 PXK CYP2C9 CEBPZ CIDEC SLC35B2 CAMSAP3 ZNF627 AGMAT SPNS2 ZNF680 FMNL3 STX10 DEMA1 TCTN3 ZNF227 COA1 TM7SF2 NBEAL2 RNF40 ICAM2 ZNF823 PTER LSM5 TTC39A GLB1L3 FN3KRP GPRC5C ARL16 CMTM1 ZNF581 B4GALNT2 PRKAG2 LRRC61 TSSK2 CLN6 CNTNAP3 ZNF141 SLC25A23 AK9 CNNM1 RAB12 LTBP1 TTC21A ONECUT1 SDR42E1 CCDC159 CIDEB SLC52A2 ZNF101 ZNF559 ZNF671 INSIG2 ZNF253 ZNF845 HES4 DNAJB2 BHMT2 ZNF813 FOXA1 PNMA1 ZNF600 EMC2 GPRIN2 UBXN11 TSEN54 CTAGE4 ZNF649 CFAP65 ARLN ZNF555 THNSL2 ZNF222 ZNF607 HNF1A ORMDL1 CHST13 ZNF430 FLYWCH2 PDZK1 MICB HDHD3 HMGN3 ABCA7 ZNF532 TP53TG5 ARGLU1 ZNF155 C2orf72 GRB7 DIPK1B ZNF543 CACFD1 PPL ABCC3 B4GALNT4 ANKRD36 KIFC3 SLC16A3 SFN YJEFN3 CLTRN ALX1 ZSCAN32 MUC12 FCF1 INPP5J ZNF564 SLC25A35 CAMK2N1 FAM24B LRRN3 SAPCD1 WSCD1 HPN HSP90B1 ZNF446 FXYD3 PRR15 ZNF530 FAM229B ARHGEF16 TMEM81 CATSPERE TM4SF4 GAL3ST1 FRAT2 PITPNA PCDHGA7 CCDC183 RGS14 GON4L SMARCA1 GPRIN1 SPATA20 GOLGA6L4 CHGB CTAGE1 FN3K TSPAN10 EGFL7 PLCD3 TMEM86B ZNF547 ZNF573 MRFAP1L1 NPC1L1 ZKSCAN3 AKR7A3 CRYM STYXL1 LYZ ARHGEF28 CIB1 SPATA33 ZNF440 ZNF778 ARL17A SMIM1 TMEM205 RPS4Y1 UGT2B7 ZEB2 LY6G5C SERPINA6 ZNF43 RADX LIN7A AGPAT2 ZNF589 COMMD6 CA2 GCHFR SLC25A45 NEU1 FAM120AOS DDC HSD11B2 ZACN DMTN APOBEC3G CARD10 AGBL5 CYP4F12 ALDH1B1 EIF3J CLCN2 FAAP100 MPV17L COTL1 SEC24D ZNF444 GRHPR SYNGR2 MAK16 ZNF732 SPTAN1 CABIN1 PCED1B LSM10 ZNF83 HSBP1L1 BCL2L1 ZNF30

Column: 41396_2023_1368_MOESM8_ESM.xlsx-Sheet1-Ensembl_gene_ID
Caption: Table S7
Genes (427): CIMIP2B TMEM184A HMGN4 AMBP ZNF404 ATOX1 MYO10 ZNF71 GCHFR OS9 CCDC107 MAPT CHRDL1 PRR36 E4F1 PSME3IP1 ANKRD39 PCBD1 LNP1 LAS1L SLC25A45 VPS4A RBM4B CSGALNACT2 HSD17B14 ZNF226 RTKN IGFLR1 COG4 FAM3A UBE2V1 RNF32 D2HGDH FAM156A GOLGA7B LRRC61 SRP9 HOGA1 LRRC58 ZNF600 CFI DBR1 NACA SH3RF2 EPOR USP24 OCA2 ZSCAN12 GTF2H3 VCPIP1 GOLGA6L4 MGST2 DPEP1 IGLL1 RTN4R TMEM37 NPC2 BNIP2 CLCN2 PET117 CISD3 BEX2 ENSA TRAPPC3 LTAP1 KLC3 TSPO2 PDE9A ERMAP HDDC3 FGB TSPAN19 LSM10 PRICKLE4 EXOSC6 TMEM106C BICDL1 ZNF529 GIMD1 RFT1 RAB33B SNF8 DDX46 HHIPL2 CAPRIN2 ZNF543 MMP24 TMEM177 SPTAN1 CAMK2N1 KHK FGFR4 PRXL2A CDKL3 DEPP1 LEFTY2 ZNF577 BTBD1 SLC2A4RG THAP8 MINDY3 DYNC2LI1 MAPKAP1 TMF1 CFAP65 RC3H1 PNCK MARVELD1 MYL6B HAGH UBA6 MRPL17 USH1C SLC27A2 PDLIM5 GRHPR POP7 ENOSF1 PXK CELF1 C1orf210 PNPO AGBL5 SCRN2 AGMAT SENP1 REEP2 IDNK ISL2 GDF9 ARB2A LLGL2 ABCA7 FAAH ABCC6 EPS8L2 DPCD TIE1 ZNF875 BIVM-ERCC5 TMEM161A MRPS23 HOXD13 TNFSF12 PCYT2 ADGRG5 SERPINF2 METTL26 TOMM7 STK31 CCNG1 SLC25A23 ACSM3 RGS11 TM6SF2 CHRNA5 ADAM15 VWDE GLP2R CAPN12 KRT7 PBX4 FBXW5 ALDH1A1 HRH4 ACE ZNF581 ZNF43 B3GAT2 NAPSA SSTR5 ZNF300 RAB9B KISS1R PRSS36 VSNL1 RAD9B POLR1F GMFB RAB23 PDZK1 LMNTD2 KCNJ4 TTC33 THAP1 ARGLU1 NUDT8 CEL PAPLN FLAD1 MYO5B PGAP6 ZNF846 SMAD1 CATSPER3 ARPC1A HSD17B2 DIPK2A XKR9 BEX4 IFITM1 GRB7 ZNF671 LCN12 TRIP11 UTP25 C1orf116 METTL8 ARL10 NT5C3B ITPA FN3K VTI1B TERT ADCK2 PRPH KIDINS220 ATE1 LSM12 THPO PLAAT3 DCAF6 C11orf52 ATP2A2 CYBA ANXA13 CMTM8 IMPA1 TMEM8B SDR42E1 ZMYM6 PEPD MFNG HADHA HPN ASPHD1 FBXO33 ZNF554 CNTNAP3 SERPINA1 SWSAP1 MYH14 ZNF555 ADPRHL1 AMDHD1 ATXN3 CCDC102B SLC38A8 RPAIN HFM1 MAK16 SLC13A2 UNC119 B4GALNT2 AEBP1 PIERCE1 COQ6 COMMD6 F7 ZNF284 PIGM C5orf63 TTC34 SLC46A1 GNB3 KIAA0319 FN3KRP MRPL51 SLC22A6 EPHX2 CDHR2 PBX1 LHFPL2 IL32 SLC37A4 BTBD16 PITPNM1 MRPS7 FLACC1 SAT2 GPR160 IDO2 MISP VKORC1L1 MRRF FBXL17 WDR13 GPR15 PROC HAGHL ZNF576 PSMF1 MYCN TMEM14B TTYH2 ZNF41 ZNF385C CEP83 STX10 KIF6 PCYT1A SSR1 PPM1N XYLB ZNF212 CFAP95 GADD45B MTREX TAS1R3 NPRL3 PLEKHA3 FMNL3 ANKRD36 ZNF571 NHERF1 FOXJ2 UBE4A PKIG SCFD2 AK8 REX1BD NECAB3 CSRNP3 CYP26A1 FTCD CTRL TSNAXIP1 SNX27 PTPN9 PRR13 KIAA0408 WDR43 ZNF28 TMEM181 GIPR PHLPP1 ADAM32 SYNJ2BP-COX16 TXN2 OLFM2 CREB3L4 NT5DC2 TSPAN8 GAMT PCCB ERAL1 HDHD3 LRRN3 ERI1 CUZD1 PPP1CC UBXN11 ZNF506 STAM2 FBXL14 ARMC1 PLCD3 ENO3 MLX ZNF658 PRKAR2A GABPA CA11 ZNF630 ETF1 LRRC8E DPP4 ABHD14A-ACY1 NPC1L1 ACSL6 CHSY1 DOK4 CFAP52 BEX3 SEC16B CFAP68 SPG7 CES2 C12orf75 CEP68 THNSL2 ALDH8A1 SH3TC1 IZUMO4 PHB1 PKP3 KIF12 TDG SLC17A1 ATP5MF CYP2C9 CIMAP1D TUFM TIMM17B MPDU1 TSTD2 BCLAF1 CDK16 MAGEF1 CALML4 CYP20A1 RGL4 APOE NSMCE1 COL4A3 KLHL2 C16orf95 S100A6 CLDN10 TTC21A EFNA4 TRAPPC2L APOBEC3B H3Y2 SRP14 ALDH1L1 DENND1C GTF3C1 GBA1 TSEN54 UGT2B7 SRGAP2 HMGCL CEP250 OTUD3 PLIN4 CTXN1

Column: 41396_2023_1368_MOESM8_ESM.xlsx-Sheet1-Symbol
Caption: Table S7
Genes (448): FBXL17 DCAF6 FMNL3 BTBD16 KIDINS220 NPC2 SH3TC1 ATP5MF TMEM8B MYL6B FN3KRP ARPC1A AGMAT TRIP11 LTAP1 SRP14 LAS1L ZNF212 MTREX PROC CYP26A1 IL32 DDX46 PRKAR2A CAPN12 HDDC3 OTUD3 LNP1 LRRN3 CFAP95 PDE9A SLC27A2 IMPA1 ZNF875 PPM1N LEFTY2 MRPS7 KIF12 ARB2A GOLGA7B OS9 SDR42E1 ATXN3 NHERF1 SYNJ2BP-COX16 CHCHD10 GTF2H3 ENOSF1 HOGA1 SENP1 NECAB3 PDLIM5 ZMYM6 TMEM181 THPO CIMAP1D SPG7 GDF9 ATP2A2 METTL8 ARGLU1 PAPLN CIMIP2B ISL2 ALDH1L1 EMC9 XYLB WDR43 MMP24 FLAD1 AGBL5 MFNG GPR15 CCDC107 RPAIN SLC25A24 KLC3 ZNF571 ALDH8A1 ATOX1 ZNF581 PKP3 CEP83 COG4 MRPL17 FTCD RFT1 CFAP68 IGFLR1 RASA3 UBXN11 LSM12 SERPINF2 CALML4 ADAM15 ZNF28 PSME3IP1 ZNF506 RAB23 MMEL1 GABPA TUFM HOXD13 RNF32 ZNF555 BEX4 PXK PET117 UGT2B7 MYO10 HDHD3 ZNF41 SAT2 PRICKLE4 SNF8 VPS4A CFI ZNF404 ADAM32 NUDT8 PITPNM1 C1orf116 PCCB SLC2A4RG EGFL8 NPRL3 VWDE KCNJ4 SLC25A23 SCRN2 CAPRIN2 TM6SF2 PALM3 TSTD2 FBXW5 LLGL2 CEP250 PCBD1 GBA1 LMNTD2 ACSL6 CHRDL1 ZNF284 CHSY1 BIVM-ERCC5 EXOSC6 MYCN TSPAN19 NACA TNFSF12 EPOR GADD45B CYP2C9 CATSPER3 F7 CELF1 CYBA RC3H1 THAP8 DIPK2A GTF3C1 ETF1 PIERCE1 CD59 MLX PNPO PHLPP1 PLIN4 SLC25A45 LY6G5C C4orf36 ZSCAN12 TMEM184A CDKL3 ARMC1 C1orf210 KIAA0319 METTL26 PSMF1 HMGCL C12orf75 PKIG SPTAN1 ZNF385C PGAP6 ZNF576 PCYT2 ALDH1A1 NAPRT CES2 IFITM1 TMEM106C STK31 CIDEB RAD9B CISD3 PRXL2A KRT7 EPHX2 LCN12 MGST2 ERI1 DBR1 TXN2 B4GALNT2 SCG5 ZNF543 ZNF300 TSNAXIP1 DEPP1 PHB1 VKORC1L1 GRB7 TSPO2 HCN3 POP7 ADGRG5 MYH14 S100A6 HFM1 PLAAT3 DPCD NAPSA FOXJ2 ZNF529 B3GAT2 ANKRD36 MRRF AMDHD1 ZNF554 MARVELD1 CNTNAP3 TIMM17B CSRNP3 CDK16 FAM156A D2HGDH CREB3L4 ZNF658 CHRNA5 NT5DC2 TRAPPC3 HMGN4 SLC13A2 CFAP65 RGS11 MGAT4B ACSM3 SNX27 PLEKHA3 CA11 NSMCE1 MAPT SSTR5 CCDC102B GCHFR MAK16 CAMK2N1 IDNK TTC33 TDG ENSA TSEN54 KIAA0408 NT5C3B ENO3 REEP2 FAM3A SRP9 IZUMO4 VTI1B CACNA2D4 ABHD14A-ACY1 USH1C UBA6 ZNF43 COQ6 DOK4 UNC119 POLR1F TMEM37 HAGHL CSGALNACT2 PDZK1 MRPL51 ZNF71 UBE2V1 GIPR TAS1R3 CFAP52 VCPIP1 HHIPL2 LIAT1 MAGEF1 KIF6 SLC22A6 EPS8L2 MPDU1 MINDY3 ZNF846 H3Y2 FLACC1 MRPS23 UTP25 KLHL2 CUZD1 CTXN1 USP24 SMAD1 ANXA13 TTC21A APOBEC3B EFNA4 E4F1 C16orf95 TERT PIGM VSNL1 STAM2 AATF BCLAF1 SERPINA1 DENND1C IDO2 SH3RF2 STX10 SLC5A11 BNIP2 C11orf52 CYP20A1 TMEM177 RBM4B DPEP1 SLC17A1 HAGH TMEM14B BTBD1 TTYH2 HPN ADPRHL1 WDR13 ANKRD39 HSD17B2 LRRC61 RGL4 SCFD2 LRRC8E DYNC2LI1 APOE PRPH TMF1 FN3K ERAL1 TTC34 PRSS36 TMEM161A ARL10 SSR1 ITPA PTPN9 SLC46A1 HRH4 TSPAN8 THAP1 ZNF577 GNB3 PCYT1A FGB BEX3 AK8 ABCC6 MISP RAB9B GMFB CDHR2 KHK CEP68 FBXL14 CLCN2 ZNF630 CCNG1 ZNF226 GRHPR BEX2 ZNF671 IGLL1 SEC16B TIE1 ACE UBE4A MYO5B XKR9 NPC1L1 TRAPPC2L FGFR4 SLC38A8 DPP4 SLC37A4 CLDN10 RTN4R PRR13 CTRL BICDL1 PNCK PRR36 MAPKAP1 ABCA7 GLP2R TOMM7 GAMT ERMAP OLFM2 CEL GOLGA6L4 GIMD1 SWSAP1 HSD17B14 LSM10 RTKN AEBP1 FAAH SRGAP2 THNSL2 DECR2 CMTM8 PPP1CC FBXO33 C5orf63 PLCD3 REX1BD COL4A3 AMBP PBX4 ADCK2 HADHA PBX1 GPR160 RAB33B LRRC58 ZNF600 OCA2 COMMD6 ATE1 KISS1R ATAT1 LHFPL2 ASPHD1 PEPD

Column: 41396_2023_1368_MOESM14_ESM.xlsx-OLS_of_95_genes-Ensembl_gene_ID
Caption: Table S13
Genes (92): RFT1 LMNTD2 TM6SF2 AGBL5 TMEM184A RNF32 CFI MRPS23 FAM156A TTC21A FN3K CIMAP1D EPOR B4GALNT2 BTBD16 COMMD6 TMEM8B PBX1 KIF12 ABHD14A-ACY1 PXK SLC25A45 ZNF600 DOK4 MISP GOLGA6L4 ARGLU1 UGT2B7 BEX2 TSEN54 HPN BEX3 NPC2 NPC1L1 ALDH1A1 PITPNM1 GRB7 CYP2C9 UBE2V1 ANKRD36 FN3KRP PRR36 PGAP6 MPDU1 LSM10 TMEM14B HSD17B2 SSR1 CAMK2N1 EFNA4 ABCA7 CLCN2 C11orf52 CEL ZNF846 ZNF28 RGL4 SLC25A23 CNTNAP3 STX10 MAK16 TMEM177 ZNF581 IGLL1 ZNF43 PCBD1 FMNL3 LLGL2 ZNF506 SSTR5 AGMAT THNSL2 PKP3 ZNF671 PDZK1 ENOSF1 CFAP65 RPAIN MYO5B GRHPR ZNF284 GPR160 APOBEC3B SDR42E1 SERPINF2 ERMAP ZNF543 GADD45B LRRN3 HDHD3 SPTAN1 H3Y2

Column: 41396_2023_1368_MOESM14_ESM.xlsx-OLS_of_95_genes-Symbol
Caption: Table S13
Genes (94): ERMAP PXK THNSL2 ANKRD36 CFAP65 B4GALNT2 ZNF43 SLC25A23 TMEM14B HSD17B2 BTBD16 MISP GRB7 MPDU1 TMEM177 EFNA4 CIMAP1D NAPRT TMEM184A PRR36 PGAP6 ZNF671 LMNTD2 STX10 NPC2 PCBD1 ZNF600 CNTNAP3 CFI HDHD3 LRRN3 GRHPR COMMD6 RFT1 TM6SF2 SERPINF2 TSEN54 CAMK2N1 LSM10 SPTAN1 HPN KIF12 FN3KRP FAM156A CEL AGBL5 BEX2 SDR42E1 NPC1L1 MYO5B CYP2C9 GOLGA6L4 ZNF284 RGL4 ZNF28 UBE2V1 EPOR APOBEC3B ABCA7 AGMAT H3Y2 BEX3 FMNL3 GADD45B PDZK1 MAK16 UGT2B7 ENOSF1 ZNF846 ZNF581 FN3K GPR160 PKP3 DOK4 ZNF506 LLGL2 ALDH1A1 RNF32 PITPNM1 TMEM8B PBX1 MRPS23 ARGLU1 IGLL1 CIDEB ABHD14A-ACY1 CLCN2 C11orf52 SLC25A45 RPAIN SSTR5 TTC21A SSR1 ZNF543

Column: 41396_2023_1368_MOESM5_ESM.xlsx-Sheet1-Ensembl_gene_ID
Caption: expression levels were significantly associated with the transduction rates of VSVΔG*-SARS2 (Fig. 3A, Table **S4**)  Table S4
Genes (549): ZNF30 DLL3 SLC25A23 POR BICDL1 FLAD1 ABHD14A-ACY1 RAB3IP NPC1L1 FMNL3 TMEM40 ZNF808 DYNC2LI1 SEPTIN14 ZNF140 BNIP2 MEDAG ARID3C RPS4Y1 MDH1B C1orf210 ANKRD36 STX10 ZNF813 FAM156A SLC47A1 IMPA2 NFKBIZ GJD3 LLGL2 CYP2C8 CTXN1 EPOR PRXL2A LMNTD2 NUDT8 BEX3 CHSY1 ABCA7 TM4SF1 CNTNAP3 NOSTRIN AKR1C2 CTC1 MYH14 KLC3 TRAF4 TJP3 PCNP ZNF724 TM7SF2 PRR13 CD163 ZNF543 ERAL1 DOK4 ZNF506 TLE6 PCYT2 CREB3L4 ASPHD1 TSEN54 ZNF92 ZNF440 RNF148 CAMSAP3 CHGB GSS ARHGEF28 PYGB ZNF195 HBQ1 ZNF107 RPAIN MAK16 KIF12 PXK ACSM3 OLFM2 ARFGEF3 CLCN2 ACP5 C19orf33 NUP133 SLC2A14 SLC35B2 PKP3 B3GAT2 GOT1 TTC39A ZNF891 CFI SPTAN1 PAICS APEX2 FBXW4 COMMD6 ZNF101 ZNF784 GALE ARPC1A RCN1 B4GALNT4 CDKL3 PGAP6 CPNE7 TNFSF12-TNFSF13 TXNRD2 GOLGA8B TTC39B OTUD3 OXER1 PSMF1 CAMK2N1 C5orf63 CYP2C9 ZNF71 ZNF253 MINDY3 IFITM1 HABP2 EBF4 ZNF836 IFT46 KRT81 CSRNP3 TMEM14B ZKSCAN3 DDC DNAJC3 H3Y2 REX1BD HK1 DBR1 SLC46A1 FAM24B OXSM CLTRN ZNF77 POLR1F CIMAP1D PCDHGA1 KCNS3 TSNAXIP1 TLE2 HDHD3 SULT1E1 ALKBH1 SLC22A23 FTCD GOLT1A CEP83 SRP14 PDE9A MTFP1 HAGH FCSK SSR1 SYN2 PSME3IP1 CCNI2 COA1 ZNF529 ZW10 LRRC27 ZNF226 FAM229B MAPT BTBD16 CLTCL1 FAS R3HDML ZNF853 ADPRHL1 FN3K ZIC5 RASGEF1C ZNF385C ZNF564 CISD3 DYNLRB2 NPB HAGHL PITPNM1 PIERCE1 HOOK2 AMBP PRICKLE4 VRK3 ZNF554 PRPH KRT8 PCDHB9 WSCD1 APOH ZNF586 PCED1A AKR1C4 SLC41A3 CAST MARCHF11 ZNF671 RBMX SLC13A2 FAM3A SPIRE2 ERMAP SH3TC1 AZGP1 UGT2B7 MISP ZSCAN12 CCDC180 RGL4 CYP3A7-CYP3A51P ZNF875 ROPN1 ZNF841 PNPO TOGARAM2 PCSK4 PRR36 SDR42E1 ETF1 BCL2L1 BIVM-ERCC5 ERLN SERPINF2 FAM120AOS SLC3A1 CCNP TP73 EDN2 FN3KRP ZNF789 EGR1 ZNF823 XKR9 CRYZ TMEM8B CSF1 ISCA2 TTC21A HSD17B11 ATP6V0E2 ZNF845 PPL ZSWIM1 SEMA6A SLC44A5 AGMAT CLCN7 ANXA9 TTC33 ZSCAN5A BEX2 SETMAR CCDC159 SRL LRRC8E SENP1 CDH11 OCA2 KLB THNSL2 PBX1 SERPINA1 CPLANE1 MAGIX CAPS UTP25 MRPS7 ZNF28 PLEKHG6 GLYATL1 KIAA0319L PRSS16 BTN2A1 TTC6 SLCO4C1 INSIG2 MRPS23 FBXL12 SMAD1 PLCE1 ZNF559 ZNF620 ADCK1 ABCE1 TM4SF4 SNTB1 ZNF431 PPP1CC ZNF761 CFAP65 LCN12 DDX3X CARD10 OS9 UNC119 ZNF695 ZNF284 SLC6A16 UBE4A PHB1 ZNF155 GBA1 EFNA4 GADD45B ALDH1A1 TSPO2 IDNK ONECUT1 ATP13A4 CARD8 IQCC MYO5B YJEFN3 ANXA13 TMEM184A KRT7 ARMC2 NPC2 TTLL11 GMFB ZNF430 PRR5-ARHGAP8 PPARD MRRF ABCC2 ZNF561 TCTN3 HSD17B2 PCDHGA7 LEFTY2 KCNN4 DNAH6 CEL TM7SF3 ZNF44 CCDC183 KIFC3 GLB1L3 ZNF547 TTC16 COL26A1 TAT ANKRD39 CTSL SPATA33 DENND1C PTGES2 CRB3 LRRC10B APOA1 SRGAP2 ZNF43 MYO10 ALDH1L1 AKR7A3 ABCC3 TMC7 ACE ABCC6 SMIM32 ECPAS WDR93 ZNF468 SDSL RPP25 INTS6 NAPSA PKIG CCDC102B PAPLN TMSB15C ORMDL1 AGBL5 PODXL2 PLA2G15 ARGLU1 PEPD ZNF600 SRPRA SLC25A45 SCO1 CDK16 ZNF320 NBPF14 MYO15B C11orf52 TNFAIP2 FGFBP3 ZNF658 B4GALNT2 CA11 ERI1 RAET1G KRT18 ZNF224 MAPKAP1 ZNF267 AK8 GFRA4 SEL1L3 CUZD1 BMP8B PNCK GAL3ST2 GPR27 ZMYND10 RFT1 LTAP1 ATP4A SUOX TIE1 GPR160 PTPN9 CD163L1 ANKRD65 ZNF630 EPB41L4B CASP10 GRHPR HPN TMEM106C EMX1 CADM4 ZNF254 ZNF14 AKR1C3 AEBP1 HOXC13 SELPLG INPP5J MPDU1 EPCAM ATAD3B MTREX IGLL1 LSM10 SNX9 CYFIP2 DPYSL5 TMEM177 SSTR5 DYDC2 UCN2 ZNF700 DMTN UBE2V1 NT5DC2 ICAM2 SMUG1 LIN7A YWHAQ EPHX2 CSF3R SMIM29 ZNFX1 CDR2 EPS8L2 APOBEC3B GRB7 COG4 ZNF557 AP1AR FGFR4 ZNF729 FAAH CTSZ ATPSCKMT ZBED8L ZNF577 COL9A2 ZNF799 CDHR2 ZNF675 GOLGA6L4 FAM43B SUGP2 RNF32 CLEC2D ZNF233 TPTE2 TMEM205 TM6SF2 PSG4 ZNF300 ZNF83 FOXA1 KDF1 CISD1 ZNF530 ZNF581 RTN4R MRFAP1L1 THAP8 SVIP KIAA0408 ENOSF1 TRAPPC2L TRIB2 HNRNPF RHPN2 SHC2 ZBED11 B4GALNT1 HSD17B14 PEBP4 CDR2L PCBD1 CMTM8 FLACC1 DPPA2 IGFLR1 SYNGR2 ACADVL ZNF749 TSPAN19 ESPN CYP2E1 ZSCAN32 GSTO2 DPCD GTF3C1 DNAJA2 SMIM22 PDZK1 LRRC58 ZNF846 FBXO44 NAPB SLC17A1 CXCL2 ZNF732 DEPP1 TSPAN10 ENSA STK32B SLC2A4RG TNFRSF10D HMGN3 LRRN3 USH1G SLC7A4 SMIM1 GAL3ST1 TNFSF9

Column: 41396_2023_1368_MOESM5_ESM.xlsx-Sheet1-Symbol
Caption: expression levels were significantly associated with the transduction rates of VSVΔG*-SARS2 (Fig. 3A, Table **S4**)  Table S4
Genes (587): TLE2 ANKRD65 RPS4Y1 ZNF875 STK32B CDR2L RNF148 CYP2C8 HNF1B CEL CCDC102B AGMAT COMMD6 AKR1C3 SNX9 AP1AR CRB3 ECPAS CLDN23 CPLANE1 TCTN3 SELPLG SEPTIN14 REX1BD LRRC8E BTBD16 SPATA33 PRPH MISP MRFAP1L1 FAS NUP133 UTP25 DOK4 CAMSAP3 GSS FAM43B CDR2 RAET1G CLCN7 FAM120AOS SLC35B2 TM7SF2 FAAH ZNF749 EFNA4 SERPINF2 AKR1C2 ZKSCAN3 CRYZ NAPB PRR36 PRICKLE4 PRSS16 SPTAN1 ABCA7 ARGLU1 ALKBH1 LRRC10B AGBL5 MAGIX EGR1 RAB3IP CASP10 LIAT1 ZNF581 ZNF140 TP73 ZIC5 KRT18 BEX2 C1orf210 DEPP1 MEDAG YJEFN3 MINDY3 ROPN1 DYNLRB2 ZNF543 APEX2 KLB PRR13 CACNA2D4 SSR1 OTUD3 ZNF267 DPYSL5 LCN12 SLC46A1 FBXO44 ZNF14 LIN7A CD163 ZNF577 SLC6A16 ANKRD36 CREB3L4 TAT ERAL1 C19orf33 PCNP LRRC58 PCYT2 B4GALNT4 CEP83 TXNRD2 ZNF71 CCNI2 ZNF557 ERLN HMGN3 BICDL1 ASPHD1 MPDU1 PCDHGA7 ADPRHL1 ZNF226 SLC17A1 GPR27 TTC21A TNFRSF10D TOGARAM2 SHC2 KIFC3 FTCD ZSCAN12 ZNF284 ZNF620 GLB1L3 GAL3ST1 ZNF529 PXK ZNF700 SETMAR IGFLR1 THAP8 MAK16 B3GAT2 CCDC159 INSIG2 PLA2G15 SLC41A3 BNIP2 CPNE7 EPOR CA11 YWHAQ NPB CLEC2D ATP13A4 LLGL2 PPP1CC ZNF658 ACE IDNK TMEM177 DYDC2 SLC5A11 CCDC183 ARL17A PCDHB9 TRIB2 RNF32 ZNF630 SVIP FMNL3 SLCO4C1 ZSCAN32 PEPD SLC25A45 FBXL12 VRK3 ONECUT1 NFKBIZ TPTE2 ZNF695 ACADVL PTPN9 TTC39B FBXW4 SRPRA SAPCD1 CLTRN ARPC1A TLE6 TM4SF1 LRRN3 HAGHL GOLGA8B PCBD1 ACSM3 CSRNP3 CDH11 BEX3 UNC119 HAGH CAPS ZNF320 TMEM205 PRXL2A IGLL1 RGL4 GMPR2 AKR1C4 AZGP1 GRHPR CIDEB RPP25 PDE9A OLFM2 LTAP1 GJD3 SLC22A23 ALDH1L1 CFAP65 ZNF77 CHCHD10 ZNF547 SSTR5 DDX3X ZNF846 PEBP4 SPIRE2 COA1 GSTO2 KLC3 DENND1C TIE1 TTC6 ATP6V0E2 NUDT8 SYNGR2 UGT2B7 ZNF431 ACP5 CTSL CFI PLEKHG6 MICB SMIM29 GADD45B OR2H2 MPV17L CXCL2 CAST TBC1D3G SDR42E1 PPL CFD DNAJA2 AMBP CAMK2N1 KIAA0408 TJP3 CYP2E1 TSPAN19 LEFTY2 TMEM40 HSD17B2 ZNF559 SULT1E1 RBMX ATAD3B SMIM32 EDN2 ALDH1A1 ZW10 PYGB SLC52A2 SEL1L3 SEMA6A SUOX MTFP1 TTC16 MYO10 ZNF385C SLC44A5 RASA3 RCN1 ZNF675 SLC7A4 ABCC6 ORMDL1 KIF12 CIMAP1D UCN2 DDC TTLL11 ARID3C NT5DC2 MED18 ISCA2 SLC25A23 CSF1 ZNF823 HABP2 DPPA2 DPCD SLC3A1 SMAD1 GOLT1A GFRA4 SMUG1 BIVM-ERCC5 ZNF813 GOT1 DMTN ZBED11 CCNP EPS8L2 CMTM8 PNCK MYH14 LRRC27 APOBEC3B PCED1A CTXN1 ZNF724 C11orf52 MARCHF11 RFT1 SH3TC1 SDSL CTC1 AEBP1 HBQ1 COL26A1 MYO5B INTS6 ADCK1 XKR9 GRB7 ZNF836 IMPA2 FOXA1 PNPO SENP1 GOLGA6L4 MMEL1 MAPT GPR160 FN3K CDKL3 MRPS23 IFITM1 TMEM14B SYN2 MRPS7 ZNF564 CYP3A7-CYP3A51P FAM24B TSNAXIP1 WSCD1 TTC39A ZNF729 KRT8 CDHR2 DECR2 ZNF83 EPB41L4B ZNF554 ATPSCKMT AATF ZNF808 ZNF300 COL9A2 APOA1 ZNF43 AKR7A3 ENSA ANKRD39 GLYATL1 TM4SF4 FLACC1 CUZD1 PSME3IP1 PKIG SCG5 SRP14 NAPSA BTN2A1 ZNF430 ZNF841 ZNF253 SLC13A2 CISD3 HNRNPF NAPRT ZNF845 HLA-A ZNF468 ZBED8L ZNF853 CYP2C9 TM7SF3 HOXC13 OXSM ERI1 FLAD1 TNFAIP2 KCNS3 MYO15B WDR93 PDZK1 C5orf63 TMEM184A SLC2A14 WNT9B ZNF780A IFI27L2 ZNF586 R3HDML ARHGEF28 USH1G SNTB1 PITPNM1 COG4 FGFBP3 ZNF891 ZNF92 EPCAM RCC2 KRT81 SMIM1 CHGB TSPAN10 OS9 PODXL2 ABO ZNF155 NOSTRIN THNSL2 ZNF254 CSF3R CHSY1 EMX1 ZNF747 FAM229B CCDC180 ZNF789 FAM156A ZNF671 UBE2V1 FGFR4 UBE4A SERPINA1 MRRF ENOSF1 PCSK4 BCL2L1 CD163L1 GBA1 PBX1 ZNF799 PSMF1 TMEM8B TTC33 FAM3A DNAH6 TSPO2 ZSCAN5A PRR5-ARHGAP8 ARFGEF3 TLCD2 INPP5J ZNF101 CNTNAP3 PTGES2 GAL3ST2 PGAP6 ARMC2 PCDHGA1 ANXA9 DBR1 CADM4 AK8 NEU1 ZNF224 ABCC2 HOOK2 HK1 TMC7 SLC47A1 DYNC2LI1 TNFSF12-TNFSF13 APOH FN3KRP KCNN4 ZNF28 ETF1 CARD8 ZSWIM1 H3Y2 TMSB15B ATP4A CARD10 TRAF4 PLCE1 OXER1 TNFSF9 RHPN2 HSD17B11 ZNF600 HSD17B14 MTREX DNAJC3 GTF3C1 ZMYND10 IQCC KRT7 MAPKAP1 C1R ZNF107 B4GALNT2 KIAA0319L CYFIP2 ZNF761 SLC25A24 ZNF784 NPC2 PSG4 CISD1 TRAPPC2L ZNF561 RTN4R PAICS SMIM22 ZNF44 CLCN2 TSEN54 ESPN HDHD3 TM6SF2 ZNF195 PAPLN ERMAP NPC1L1 GALE FCSK MDH1B ABCC3 PPARD ICAM2 ZNF530 ZNF732 LSM10 PKP3 PIERCE1 RPAIN SUGP2 GMFB SRGAP2 ZNF30 MISP3 SCO1 POR EBF4 B4GALNT1 CDK16 CLTCL1 ABHD14A-ACY1 NRL ZNF233 NBPF14 TMEM106C EPHX2 ZNF440 PHB1 GGT1 ZNF506 STX10 LMNTD2 ZNF546 ANXA13 POLR1F CTSZ DLL3 BMP8B ABCE1 RASGEF1C OCA2 HPN IFT46 SRL ZNFX1 KDF1 SLC2A4RG
